Paper: PMC13629691
Source: Rummagene, which extracts columns of genes from supplementary tables. Genes are given as human symbols even where the study used another organism, and not in the table's order.

Column: Supplemental_Table_2and3.xlsx-TC28a2_ActiveCRS-Proximal_Gene
Genes (28): ABO ADGRG6 ARF1 ARID3C BCKDHB BCL2 BNC2 CDH13 CREB5 DSE EPHA4 FTO GUK1 KIF24 LBX1 NT5DC1 OTUD7B PAX1 PAX3 PLXNA2 RERGL SOX6 SPMIP6 TBX1 UBAP2 UNCX WNT3A WNT9A

Column: Supplemental_Table_2and3.xlsx-SW1353_ActiveCRS-Proximal_Gene
Genes (23): ABO ADGRG6 BCKDHB BCL2 BNC2 CDH13 CREB5 EPHA4 FTO GUK1 KIF24 LBX1 NT5DC1 PAX1 PAX3 PLXNA2 RERGL SOX6 TBX1 UBAP2 UNCX WNT3A WNT9A

Column: Supplemental_Table_4and5.xlsx-TC28a2-NearestGene; Supplemental_Table_4and5.xlsx-SW1353-NearestGene
Genes (35): ABO ADGRG6 ARF1 ARID3C BCKDHB BCL2 BNC2 CDH13 CREB5 DCAF12 DSE EPHA4 FTO GUK1 KIF24 LBX1 MTMR11 NKX6-1 NT5DC1 OTUD7B PAX1 PAX3 PLXNA2 RERGL SF3B4 SOX6 SPATA31F1 SPMIP6 TBX1 UBAP1 UBAP2 UBE2R2 UNCX WNT3A WNT9A

Column: Supplemental_Table_6and7.xlsx-TC28a2_Significant_Variants-NearestGene
Genes (15): ADGRG6 ARF1 BCKDHB BCL2 BNC2 CDH13 EPHA4 FTO PAX1 PAX3 PLXNA2 RERGL SOX6 UNCX WNT9A

Column: Supplemental_Table_6and7.xlsx-SW1353_Significant_Variants-NearestGene
Genes (14): ADGRG6 BCKDHB BCL2 BNC2 CDH13 FTO KIF24 NT5DC1 PAX1 PLXNA2 RERGL SOX6 UNCX WNT9A

Column: Supplemental_Table_9.xlsx-ChIP_data_in_ENCODE_RegulomeDB-Targets
Genes (18): BACH1 CBX3 CTCF ELF1 EMSY GABPA GABPB1 IRF1 MAFF MAFK NFE2 NFE2L1 NFE2L2 RAD21 SETDB1 ZNF316 ZNF462 ZNF564

Column: Supplemental_Material.pdf-0-Nearest_Gene
Genes (21): ABO ADGRG6 AJAP1 ARF1 BCKDHB BCL2 BNC2 CDH13 CREB5 CSMD1 FTO KIF24 LBX1 MEOX2 MTMR11 NT5DC1 PAX1 PLXNA2 SOX6 TBX1 UNCX
